Paper: PMC10825548 (part 2 of 3)
Source: Rummagene, which extracts columns of genes from supplementary tables. Genes are given as human symbols even where the study used another organism, and not in the table's order.

Column: mmc22.xlsx-Sheet1-Intrinsic_apoptosis
Genes (33): AIFM1, BCAP31, BECN1, BNIP3, CAV1, CYCS, DDIT4, DIABLO, ERCC6, GSDME, HNRNPK, MAEL, MAPK8IP1, MOAP1, NONO, PDCD10, PDX1, PRKN, PRKRA, PTTG1IP, RRN3, SERINC3, SNW1, STK24, TMBIM6, TRIB3, TRIM32, TXNDC12, UBQLN1, VDAC2, YWHAB, YWHAG, YWHAQ

Column: mmc22.xlsx-Sheet1-Extrinsic_apoptosis
Genes (22): BAG3, BEX3, CAV1, CSF2, CTTN, DIABLO, EYA1, FADD, FGA, FGB, FGG, IGF1, IL1A, INHBA, MOAP1, PDIA3, PSME3, SRPX, STK3, THBS1, TNFRSF12A, ZSWIM2

Column: mmc22.xlsx-Sheet1-MPT-driven_necrosis
Genes (19): AIFM1, ALB, ANXA5, APP, ATG5, CCL26, CCND1, CYCS, DIABLO, EGFR, F3, FADD, IL1A, IL6, SLC25A17, TLR2, TRPA1, TXNRD1, VDAC1

Column: mmc22.xlsx-Sheet1-Necroptosis
Genes (5): AURKA, CAV1, FADD, IST1, PYGL

Column: mmc22.xlsx-Sheet1-Ferrotosis
Genes (7): ACSL3, ATG5, FTH1, MAP1LC3B, PCBP2, TXNRD1, VDAC2

Column: mmc22.xlsx-Sheet1-NETotic_cell_death
Genes (10): CXCL1, CXCL8, DDIT4, F3, FCGR2A, HABP2, IL6, NOX3, PRTN3, TLR2

Column: mmc22.xlsx-Sheet1-Lysosome-dependent_cell_death
Genes (13): AGA, ATP6AP1, CLTCL1, GLA, HEXB, LAPTM4A, LAPTM4B, LRP2, MANBA, NEU1, SCARB2, TOM1L1, TPP1

Column: mmc22.xlsx-Sheet1-Autophagy-dependent_cell_death
Genes (50): ABL2, ATF6, ATG5, ATP6V1G1, BAG3, BECN1, BNIP3, CALCOCO2, CRYBA1, CSNK2A2, CTTN, DYNC1I1, DYNC1I2, FBXO7, FEZ1, FEZ2, FUNDC1, GABARAPL1, GABARAPL2, GAPDH, HAX1, HSP90AA1, HSP90AB1, LAMTOR1, MAP1LC3B, MOAP1, MTDH, PAFAH1B2, PRKAB2, PRKAG1, PRKN, RAB3GAP1, RALB, RRAGA, SCOC, SLC25A5, SNX6, SPTLC1, TOMM20, TRIB3, TRIM32, TSG101, TUBA1B, UBQLN1, UCHL1, USP10, VDAC1, VPS26A, VPS35, WDR41

Column: mmc22.xlsx-Sheet1-Mitophagy
Genes (9): ATG5, BECN1, CSNK2A2, FUNDC1, MAP1LC3B, PRKN, SLC25A5, TOMM20, VDAC1

Column: mmc22.xlsx-Sheet1-Immunogenic_cell_death
Genes (5): ATG5, HSP90AA1, IL6, NT5E, PDIA3

Column: mmc22.xlsx-Sheet1-All_PCD_genes
Genes (134): ABL2, ACSL3, AGA, AIFM1, ALB, ANXA5, APP, ATF6, ATG5, ATP6AP1, ATP6V1G1, AURKA, BAG3, BCAP31, BECN1, BEX3, BNIP3, CALCOCO2, CAV1, CCL26, CCND1, CLTCL1, CRYBA1, CSF2, CSNK2A2, CTTN, CXCL1, CXCL8, CYCS, DDIT4, DIABLO, DYNC1I1, DYNC1I2, EGFR, ERCC6, EYA1, EZR, F3, FADD, FBXO7, FCGR2A, FDX1, FEZ1, FEZ2, FGA, FGB, FGG, FTH1, FUNDC1, GABARAPL1, GABARAPL2, GAPDH, GLA, GLS, GSDME, HABP2, HAX1, HEXB, HNRNPK, HSP90AA1, HSP90AB1, IGF1, IL1A, IL6, INHBA, IST1, LAMTOR1, LAPTM4A, LAPTM4B, LRP2, MAEL, MANBA, MAP1LC3B, MAPK8IP1, MOAP1, MTDH, NEU1, NONO, NOX3, NT5E, PAFAH1B2, PCBP2, PDCD10, PDIA3, PDX1, PRKAB2, PRKAG1, PRKN, PRKRA, PRTN3, PSME3, PTTG1IP, PYGL, RAB3GAP1, RALB, RRAGA, RRN3, SCARB2, SCOC, SERINC3, SLC25A17, SLC25A5, SNW1, SNX6, SPTLC1, SRPX, STK24, STK3, THBS1, TLR2, TMBIM6, TNFRSF12A, TOM1L1, TOMM20, TPP1, TRIB3, TRIM32, TRPA1, TSG101, TUBA1B, TXNDC12, TXNRD1, UBQLN1, UCHL1, USP10, VDAC1, VDAC2, VPS26A, VPS35, WDR41, YWHAB, YWHAG, YWHAQ, ZSWIM2

Column: mmc24.xlsx-Sheet1-gene
Genes (20): CASP8, CDKN2A, CSMD3, DNAH5, FAT1, FLG, KMT2D, LRP1B, MUC16, NOTCH1, NSD1, PCLO, PIK3CA, PKHD1L1, RYR2, SYNE1, TP53, TTN, USH2A, XIRP2

Column: mmc27.xlsx-Sheet1-id
Genes (747): A1BG, ABCB4, ABTB1, ABTB2, ACAA1, ACAD11, ACER3, ACKR5, ACSL6, ACTA2, ACTN1, ADA, ADA2, ADAM12, ADAMTS5, ADAMTS6, ADAMTS9, ADAMTSL2, ADGRA2, ADGRF3, ADGRF5, ADGRL4, ADPRH, AEBP1, AEN, AGFG2, AHSA1, AHSP, AKAP13, ALDH1L2, ALG11, ALG5, ALG8, ALPK2, ALYREF, ANGEL1, ANGPT2, ANGPTL4, ANKLE1, ANKRD1, ANKRD30A, ANO6, ANTXR2, AP2A2, AP5Z1, APH1B, APLN, AQP9, ARAP3, ARHGEF17, ARHGEF2, ARPC3, ARPC5, ASAH2B, ATP13A3, ATP2B1, ATP6V1C1, ATR, AXL, B4GALT3, BASP1, BAZ2A, BCAR3, BCL2A1, BCL6B, BCORL1, BGN, BICD1, BMP6, BOP1, C1GALT1, C3AR1, C5AR1, CA4, CACNA1H, CAGE1, CALD1, CALHM2, CALU, CAMK2B, CAMK2N1, CAMK4, CANX, CAP2, CARS2, CBL, CCDC13, CCL1, CCL3, CCL3L1, CCL3L3, CCN1, CCN2, CCNQ, CCR1, CD200, CD300A, CD300C, CD300LF, CD63, CD68, CD81, CD99L2, CDC16, CDC25B, CDH2, CDH23, CEMIP2, CERCAM, CFHR2, CGB5, CHGB, CHPF2, CHRNA3, CHSY1, CITED2, CLC, CLEC17A, CLEC2L, CLEC4A, CLIC4, CMIP, CMTM2, CMTM3, CNKSR2, CNNM4, COL10A1, COL18A1, COL1A1, COL1A2, COL4A1, COL4A2, COL5A1, COL5A2, COL6A1, COL6A3, COL8A1, COPA, CPQ, CPSF1, CRELD1, CSAD, CSDC2, CSF2, CSHL1, CSNK1D, CSRNP2, CTSB, CXCL2, CXCL5, CYP46A1, CYRIA, CYTL1, DAB2, DACT1, DACT3, DAZ4, DAZL, DCAF4, DCAF5, DCBLD1, DCLK1, DCSTAMP, DDIT3, DDIT4, DDX60L, DEFA1B, DEFB106B, DENND2B, DENND3, DENND5A, DERL1, DHRS7, DHX37, DIP2C, DISP2, DLEU7, DLK2, DMBX1, DNAJC24, DNAJC3, DOK3, DPEP3, DPH2, DSE, DTX1, DYSF, E2F1, E2F3, EDNRA, EFEMP2, EFR3A, EGFL7, EIF2S1, EIF4G3, ELK3, ELL, ELMOD1, EMILIN1, ENC1, ENG, ENPEP, ENTHD1, ENY2, EPHA3, EPHA8, EPPK1, EPX, ERMN, ESAM, ESM1, EVA1A, EVA1B, EXOC5, EXOSC8, EXT2, EYS, F2RL3, FADS3, FADS6, FAH, FAM47B, FAM78A, FAP, FBXL2, FCGR2A, FCGR2B, FCGR3B, FCHSD2, FCRLB, FDXACB1, FERMT2, FGF23, FGR, FHIP1B, FJX1, FKBP14, FLNC, FMOD, FN1, FOXI3, FOXS1, FPR1, FPR2, FSTL3, FSTL4, FTH1, FUT8, FXYD5, G0S2, G6PC1, GABBR1, GADD45B, GAL, GBGT1, GDNF, GDPD4, GDPD5, GFUS, GIT2, GJA5, GLIPR1, GLIS3, GOPC, GOSR2, GPC6, GPM6B, GPR146, GPR156, GPR4, GPR84, GPSM1, GPX8, GRAMD1A, GREM1, GRIA3, GRIK2, GRPEL1, GUCA1A, GYPE, H3C6, HAND2, HAPLN1, HBA1, HBA2, HBB, HBD, HBG1, HBG2, HBS1L, HCFC2, HCN4, HECW2, HERPUD2, HEYL, HIGD1B, HK3, HLX, HOXA1, HOXD3, HOXD4, HPR, HPX, HSD11B1, HSPH1, IBSP, ICAM2, IFIT2, IGF2, IGFBP7, IGFBPL1, IGFL1, IHO1, IKBIP, IL33R, IL6, IMMP1L, IMPDH1, INHBA, INPP4B, INSC, INTS8, IQSEC1, ITGA1, ITGA11, ITGA5, ITGA7, ITGA9, ITGAX, IVNS1ABP, JCAD, JUN, KANK4, KCNAB2, KCND2, KCNJ8, KCNK3, KCNN3, KDELR2, KIF12, KIF21B, KIF5A, KLF6, KLRF1, KRTAP21-1, L3MBTL3, LACTB, LAIR1, LAMA4, LAMC1, LATS2, LCE1E, LCP2, LHB, LHFPL2, LINGO1, LNPEP, LPL, LRCH2, LRRC15, LRRC25, LRRC3, LRRC32, LSAMP, LYZL6, MACROH2A1, MAGEA10, MAGEA4, MAGEE1, MAGEH1, MAGEL2, MANF, MAP1LC3B, MAP3K20, MAP4, MAP7D3, MARCKS, MARCO, MAST2, MATN3, MAZ, MCAM, MCHR2, MCTS1, MEGF11, MEIG1, MEIS3, METTL2A, METTL2B, MFAP3, MFGE8, MGAT1, MICAL1, MMP1, MMP11, MMP25, MMP3, MNDA, MOB3A, MOSPD1, MPP1, MPRIP, MPZ, MRAS, MS4A4A, MSC, MSL3, MTDH, MTHFD1L, MYCN, MYO1B, MYOD1, MYOZ2, NAA10, NABP1, NAIP, NAT10, NCF2, NCF4, NCLN, NCOA3, NECAP2, NEK6, NFE2, NFKBID, NGF, NID2, NMT2, NNMT, NOCT, NOX4, NPAS2, NPR2, NPTX2, NR2C1, NUDT13, NUMB, NUTM2D, NUTM2F, OAF, OAZ2, OLFML2B, OLIG2, OLR1, OR10J1, OR11H1, OR1B1, OR2T6, OR4A16, OR51M1, OR52B6, OR9Q2, OSCAR, OSM, OTOR, P2RY6, P3H1, P4HA1, PADI4, PAG1, PAPPA, PARD6B, PARP8, PCDH12, PCDHA12, PDE4A, PDE8A, PDGFB, PDGFRB, PDIA5, PDK1, PEA15, PEAR1, PGF, PGM2L1, PHACTR1, PHETA1, PHLDB1, PI15, PIEZO1, PKD2L1, PLAU, PLAUR, PLCL1, PLGLB2, PLIN2, PLOD1, PLOD3, PLXNC1, PMEPA1, PMM2, PNMA1, POMP, POMT2, POSTN, PPBP, PPEF1, PPP1R12A, PPP1R18, PPP1R1B, PPP4R4, PRAMEF13, PRDM4, PRDX4, PRELID1, PRLR, PRR16, PRRG1, PRSS23, PSMD13, PTDSS2, PTH1R, PTP4A2, PTPN6, PTPRG, PTPRM, PTPRR, PTX3, PVR, PWP1, PXN, QTMAN, RAB11FIP5, RAB13, RAB29, RAB2A, RAB31, RAB3IL1, RAB43, RAB9B, RABAC1, RAD52, RAI14, RALGPS2, RAP1A, RASD2, RASL10A, RBBP4, RBMS2, RBMY1A1, RC3H1, RCN3, RFNG, RGS16, RGS19, RGS2, RGS4, RHBDF2, RHOG, RHOJ, RHOQ, RIC1, RIC8A, RILPL1, RIPK2, RIPOR1, RLBP1, RNF122, RNF216, RNF40, RNFT2, ROBO4, RPL27, RPL27A, RRBP1, RRP8, RTN2, RUNX1, RUSC2, S1PR3, SACS, SAMD14, SAMD4A, SATB2, SCG2, SCG5, SCGB3A2, SCTR, SCYL1, SDSL, SEC14L1, SEL1L, SELENOM, SERINC1, SERINC3, SERINC4, SERPINA12, SERPINE1, SERPINH1, SESN2, SEZ6L2, SFTPB, SGIP1, SH2D5, SH3BP2, SH3RF3, SHANK3, SHBG, SHOX2, SIGLEC12, SIGLEC14, SIGLEC5, SIGLEC7, SIL1, SIRPA, SIRPD, SKAP2, SLC11A1, SLC16A3, SLC17A9, SLC25A24, SLC26A6, SLC2A14, SLC2A3, SLC2A6, SLC35F1, SLC38A6, SLC41A2, SLC43A2, SLC52A2, SLC6A17, SLITRK4, SMPD1, SNAPC1, SNRPB2, SOX11, SPAG4, SPARC, SPP1, SPTY2D1, SREBF2, SRI, SSH2, SSTR3, ST3GAL2, STARD8, STC2, STIMATE, STK10, STX7, SUSD2, SUSD5, SYDE1, SYNC, SYVN1, TAGLN, TAMALIN, TAOK3, TAS2R43, TBC1D1, TBC1D16, TBC1D21, TBXAS1, TCP11L1, TDO2, TEX11, TFPI, TGM2, THBS1, THBS2, THY1, TICAM2, TIE1, TIMM10, TLN1, TM4SF18, TMCC3, TMEM108, TMEM115, TMEM181, TMEM200A, TMEM204, TMEM26, TMEM41B, TMEM47, TMEM59L, TMEM88, TNFAIP6, TNFSF15, TNFSF8, TNPO1, TPD52L2, TPM1, TPP1, TRAM1, TRDN, TREM1, TREML2, TRIM23, TRIM32, TSHR, TSHZ3, TSSK2, TTYH2, TTYH3, TUBB1, TWF2, TWIST1, UBE2E1, UBE2NL, UBE2Q2, UBLCP1, UBTD1, UCN, UGGT2, USP27X, USPL1, UTP20, UTP23, UTP6, VAC14, VAT1, VAT1L, VCAN, VGLL3, VTI1B, VWF, WASHC2A, WASHC4, WDR86, WDR88, WDR91, WFS1, WNT2, WSB1, XIRP2, YIPF5, YPEL4, ZBTB46, ZDHHC20, ZEB2, ZFYVE26, ZMYM5, ZNF12, ZNF143, ZNF195, ZNF281, ZNF449, ZNF467, ZNF469, ZNF517, ZNF618, ZNF778, ZNF8, ZP4, ZPLD1, ZUP1

Column: mmc28.xlsx-Sheet1-id
Genes (1616): AANAT, AATF, ABCA1, ABCA4, ABCB5, ABCB6, ABCC12, ABCC9, ABCF3, ABHD12B, ABHD2, ABI2, ABL1, ACBD6, ACD, ACKR5, ACMSD, ACOT1, ACOT12, ACOT4, ACOT6, ACOT7, ACSL4, ACSM5, ACTB, ACTL6B, ACTN1, ACTN3, ADA, ADAM17, ADAM2, ADAM22, ADAMTSL1, ADCK5, ADD2, ADGRD2, ADGRG3, ADORA2B, ADRB1, AFF4, AFG2A, AFP, AGBL1, AGPAT2, AGXT, AGXT2, AHSG, AIF1, AKAP10, AKAP12, AKAP19, AKAP8L, AKIP1, AKR1D1, AKT1, ALB, ALDH1A3, ALDOB, ALG2, ALKBH5, ALOX15, AMIGO2, ANGPT2, ANGPTL4, ANGPTL8, ANKMY1, ANKRD24, ANKRD34C, ANKRD40CL, ANKRD60, ANKS6, ANO1, ANO3, ANP32E, ANTXR1, ANTXR2, ANXA5, AP2M1, AP4E1, AP4S1, AP5Z1, APCDD1L, APH1B, APIP, APLP1, APOB, APOE, APP, AQP4, AREG, ARFGAP1, ARG2, ARHGAP28, ARHGAP39, ARHGAP8, ARL13B, ARL4C, ARL6IP1, ARPP21, ARSI, ARSJ, ARTN, ASAP2, ASB15, ASB3, ASB6, ASPNAT, ASTN2, ATAD1, ATAD2, ATAD3A, ATF2, ATG101, ATIC, ATOH7, ATP13A3, ATP2C1, ATP6V1C1, ATP6V1H, ATXN3L, ATXN7L3B, AUNIP, AURKAIP1, AURKB, AVL9, B3GALT6, B3GAT3, B3GNT2, B4GALNT1, B4GALT7, B9D1, BAG5, BANF1, BASP1, BBS12, BBS7, BCAS2, BCL2L12, BCLAF3, BEND2, BEND6, BEX1, BFAR, BHLHE41, BICD1, BKGD, BLID, BLTP1, BMS1, BOD1, BOLA3, BOP1, BPHL, BPNT2, BRD3OS, BSN, BTBD8, C10orf53, C11orf24, C11orf87, C11orf96, C17orf75, C18orf21, C18orf54, C19orf53, C1QTNF12, C1QTNF6, C1orf167, C1orf216, C2CD4B, C8orf33, C8orf74, C8orf76, C8orf88, CACNA1E, CACNG2, CADPS, CAGE1, CALCB, CALHM4, CALY, CAMK1G, CAMK2N1, CAMKMT, CAPRIN2, CAPZA3, CARMIL2, CATSPERD, CATSPERH, CAVIN1, CBLB, CBLL2, CBS, CBX5, CCDC106, CCDC127, CCDC158, CCDC171, CCDC181, CCDC196, CCDC197, CCDC39, CCDC43, CCDC68, CCDC85B, CCDC85C, CCDC86, CCDC97, CCL15, CCL27, CCN2, CCN4, CCN6, CCNF, CCT3, CCT4, CCT8, CD151, CD2AP, CD320, CD58, CDC14C, CDC25A, CDC25C, CDC37L1, CDC42EP3, CDCA4, CDCA5, CDCA7L, CDH7, CDHR2, CDK5RAP1, CDK5RAP2, CDK6, CDK9, CDKL5, CDKN3, CDON, CDR2, CDS2, CEBPB, CEBPE, CELA2B, CEMIP2, CENPO, CEP170, CERS2, CERS5, CFAP43, CFAP46, CFAP52, CFAP68, CFAP97, CFAP97D1, CGRRF1, CHCHD5, CHDH, CHEK1, CHKA, CHLSN, CHM, CHRAC1, CHRNB4, CHST11, CHST3, CHST8, CHSY1, CHSY3, CIBAR1, CILK1, CIMIP5, CIT, CITED1, CIZ1, CKS2, CLCF1, CLDN6, CLDN9, CLEC3A, CLEC4F, CLIC1, CLMP, CLPB, CLVS2, CMBL, CMTM6, CNIH4, CNOT6L, CNTF, CNTN6, CNTNAP3, COA8, COL20A1, COL22A1, COL24A1, COL4A6, COL5A1, COL5A3, COL9A1, COMMD4, COPA, COPG1, CORO1C, COX8C, CPB1, CRAT, CRIM1, CRIP2, CRK, CRX, CRYBA1, CRYBA4, CRYGA, CRYGN, CSE1L, CSF2, CSMD3, CSNK1D, CSNK1G1, CSPG4, CSRNP3, CST9, CSTL1, CT45A1, CTNNA2, CTNNAL1, CTNND2, CTPS2, CTSL, CTSZ, CTXN2, CUEDC1, CWF19L2, CXCL5, CYB5D1, CYLC1, CYP11B1, CYP27B1, CYP2U1, CYP3A7, CYP7A1, CYSTM1, DACT1, DAD1, DBN1, DCAF13, DCAF7, DCBLD1, DCBLD2, DCD, DCLK3, DCLRE1B, DDAH1, DDI1, DDX20, DDX31, DDX53, DEFB104A, DEFB107A, DEFB114, DEFB124, DHX33, DIRAS2, DKK3, DLC1, DLGAP3, DLL1, DMBX1, DNAH12, DNAH14, DNAI3, DNAJC14, DNAJC17, DNAJC18, DNAJC5B, DNAL1, DNASE2B, DNLZ, DNM1L, DNMT3B, DOCK4, DOLK, DONSON, DPH6, DPM2, DPP10, DPPA2, DPPA4, DPY19L4, DPYS, DRAXIN, DRC8, DSE, DSG2, DYDC1, DYNC1LI2, DYNC2I2, DYNC2LI1, DZIP1, E2F7, EAF2, EBAG9, ECI2, EDDM3B, EDNRA, EDRF1, EFCAB11, EFCAB12, EFCAB3, EFNB2, EGFL7, EHBP1, EIF2B3, ELAC2, ELAVL2, ELAVL3, ELAVL4, ELFN1, ELFN2, ELOB, EME1, EMP3, ENC1, ENO1, ENPP7, ENY2, EPB41L4A, EPCIP, EPHB4, EPOR, EPPIN, EPS8, ERAP2, ERCC2, ERCC6L2, ERF, ERICH6, ESRRB, ESYT1, EVA1A, EXD1, EXOSC10, EXOSC2, EXOSC4, EXOSC6, EXOSC9, EXT1, EYA3, EYA4, EZHIP, F11, FADD, FADS3, FAF2, FAH, FAHD2A, FAM110B, FAM161A, FAM170B, FAM177A1, FAM181B, FAM186A, FAM216A, FAM217A, FAM227B, FAM241B, FAM76B, FBH1, FBN2, FBXL2, FBXL6, FBXO32, FBXO36, FCER1A, FCGR2A, FCHO1, FCRL5, FERMT2, FEZ2, FFAR1, FGF13, FGF14, FGF16, FGFR4, FHIP2A, FHOD1, FIBP, FJX1, FKBP14, FKBP3, FLII, FLNB, FLOT1, FMN2, FMR1NB, FN1, FN3K, FNIP1, FOSL1, FOXD1, FPR2, FREM3, FRMD4A, FRRS1, FRS2, FSCB, FSD1L, FSHB, FSIP1, FSTL3, FTH1, FUBP1, FUBP3, FUCA2, FXN, FZD8, GABPB1, GABRA2, GABRG3, GADL1, GAL3ST1, GALNT14, GALNT2, GALP, GAPDH, GARNL3, GART, GATA6, GATM, GC, GCNT1, GCNT7, GDF2, GDNF, GEM, GEMIN4, GEMIN6, GFAP, GFER, GFI1B, GFPT2, GGT7, GH1, GIT1, GIT2, GJC1, GK3, GLE1, GLIPR1L1, GLIS1, GLRX5, GMNC, GMPS, GNA11, GNA12, GNAO1, GNB1, GNB4, GNG10, GNL1, GNL2, GNS, GOLGA2, GOLIM4, GOPC, GOSR2, GPATCH11, GPC4, GPC5, GPN1, GPN2, GPR107, GPR135, GPR157, GPR32, GPR4, GPR52, GPR61, GPR85, GPR88, GPRIN2, GPX7, GPX8, GREB1, GREP1, GRIA4, GRIK2, GRIN3A, GRINA, GRM3, GRM8, GSC2, GSDMD, GSK3B, GSS, GSTO1, GTF2F1, GTPBP10, GTSE1, GYPA, H2AC14, H2AZ1, HACD4, HAS2, HASPIN, HAT1, HAUS8, HAVCR1, HCFC1R1, HCN1, HDX, HECTD2, HEMGN, HFE, HFM1, HHIPL1, HHIPL2, HIF1A, HMCN2, HMGA2, HMGN5, HMHB1, HNRNPA2B1, HNRNPAB, HNRNPD, HNRNPDL, HNRNPH3, HNRNPR, HNRNPU, HOMER3, HOXC5, HPCAL1, HPF1, HPRT1, HRG, HSF1, HSF2BP, HSFY1, HSP90AA1, HSPA13, HTR6, HYI, IAPP, IARS1, IER3, IER5L, IFI27L2, IFNA10, IFNE, IFNK, IGDCC3, IGF1R, IGFBP1, IGSF9B, IKBIP, IL11, IL1RAP, IL21, IL27RA, IL3, IL36B, IL4I1, IMPG1, INF2, INHBA, INIP, INPP4B, INS, INSR, INSRR, INSYN2A, INVS, IPO7, IQCF5, IQCH, IQGAP3, IRGM, ISCA1, ISCA2, ISY1, ISY1-RAB43, ITGA2, ITGA3, ITGA5, ITGB1, ITGB4, ITPK1, ITSN1, IVD, JAG2, JKAMP, KATNAL1, KCNB1, KCNC4, KCNE4, KCNG1, KCNH1, KCNH5, KCNJ10, KCNJ13, KCNJ15, KCNJ4, KCNK3, KCNK4, KCNQ4, KDELR3, KHK, KIAA0040, KIAA0825, KIF20A, KIF23, KIF2B, KIF3A, KIF3C, KIFBP, KIRREL2, KLC1, KLF7, KLHL10, KLHL32, KNSTRN, KRABD1, KRT18, KRTAP1-3, KRTAP4-11, KRTAP4-12, KRTAP4-9, KRTAP9-3, KRTAP9-9, KTI12, KYAT1, L1CAM, LAMA1, LAMB1, LAMB3, LAMC1, LARP6, LBP, LCA5, LCLAT1, LEMD2, LGALS1, LGALS12, LGALS14, LHFPL1, LIF, LIMS1, LIMS3, LIN7A, LIPG, LIPI, LITAF, LLPH, LMO3, LMX1B, LOC100288966, LPAR2, LRCH3, LRFN2, LRP1, LRP1B, LRR1, LRRC38, LRRC3B, LRRC42, LRRC63, LRRC8A, LRRCC1, LRRD1, LRRTM4, LTBP1, LY6E, LYPD4, M6PR, MACROH2A2, MAD2L2, MAF, MAF1, MAGEB18, MAGEB4, MAGEC3, MAGED4, MAN1B1, MAP1B, MAP4K4, MAP9, MAPKAP1, MAST1, MATN3, MB21D2, MBD5, MBL2, MCCC2, MCF2L2, MCHR1, MCM10, MCRIP1, MECR, MED22, MED27, MED9, MEDAG, MEGF10, MEGF8, MEIOC, METTL27, METTL5, MFAP2, MGAT4A, MGST3, MICAL2, MIDEAS, MINPP1, MIPOL1, MISP, MLANA, MMD2, MMP20, MMP21, MNAT1, MOB1B, MORC1, MRGBP, MRGPRX1, MRGPRX4, MROH9, MRPL17, MRPL2, MRPL22, MRPL28, MRPL47, MRPL52, MRPS2, MRPS23, MRPS28, MRTO4, MSANTD3, MSH6, MSI1, MT1E, MT1F, MT1G, MT1H, MT1HL1, MT1X, MT2A, MTBP, MTERF3, MTFMT, MTFP1, MTHFD1, MTHFD2, MTMR10, MTMR11, MTPN, MTRF1L, MTRFR, MTTP, MUC12, MUC6, MUL1, MXRA7, MYADML2, MYCBPAP, MYEF2, MYF5, MYG1, MYH10, MYO10, MYO5B, N4BP2L1, NAA40, NAALAD2, NAB2, NADSYN1, NAGS, NANS, NAP1L4, NAT14, NATD1, NCAM2, NCAN, NCAPG, NCBP1, NCS1, NDC80, NDUFA8, NECAB1, NEDD8, NEIL3, NEK6, NES, NET1, NEUROG2, NF1, NF2, NFIA, NFIL3, NFKBIL1, NGF, NHLH1, NHLRC4, NHS, NHSL2, NLGN4Y, NLRP4, NMBR, NME4, NME7, NME9, NMT1, NNMT, NOL4L, NOL9, NOS2, NPHS1, NPTX2, NPTXR, NR0B1, NR1I2, NRIP1, NRIP3, NRXN1, NSD2, NT5C1B, NT5C1B-RDH14, NT5E, NTAQ1, NTMT1, NTSR1, NUBPL, NUDC, NUDT21, NUDT7, NUP155, NUP188, NXN, NXPH1, OAF, OAZ3, OCIAD2, ODF2, ODR4, OGDHL, OLFM3, ONECUT1, OPRM1, OR10C1, OR10D3, OR14J1, OR2B2, OR2F1, OR2H2, OR2J3, OR2L2, OR5H1, OR5J2, OR5K1, OR7A5, OR8D1, OR8G1, ORC1, OSGIN2, OSMR, OTOGL, OXCT2, P4HA1, PADI4, PAFAH1B2, PAG1, PAGE5, PAK2, PALM2AKAP2, PALM3, PAM16, PANX3, PAPOLB, PARK7, PAWR, PBX3, PCBP3, PCDH15, PCDHB6, PCDHB9, PCDHGA10, PCDHGB7, PCDHGC5, PCMT1, PCNX1, PCSK1N, PCYT1B, PDC, PDCD5, PDCL, PDE1C, PDE6C, PDE6H, PDGFA, PDGFC, PDLIM4, PDLIM7, PDP1, PDPN, PDZD8, PEAR1, PEG10, PEMT, PEX5L, PFDN1, PFKFB3, PFKP, PGBD1, PGLYRP1, PGM2L1, PGM5, PGR, PHB1, PHC2, PHC3, PHF13, PHF19, PHF23, PHKA2, PHLDB2, PHLPP1, PHLPP2, PHOX2B, PIANP, PIAS2, PIF1, PIMREG, PKD2L2, PKMYT1, PKP2, PLAU, PLAUR, PLCZ1, PLEC, PLEK2, PLIN2, PLK1, PLK4, PLK5, PLOD1, PLOD2, PLOD3, PMCH, PMEPA1, PMPCA, PMS1, PNKP, PNMA1, PNN, POLH, POLR3C, POLR3E, PON1, POPDC3, POU1F1, POU3F4, PPAT, PPIAL4A, PPM1G, PPP1R11, PPP1R12A, PPP2R5D, PPP3R1, PPP3R2, PPP4R2, PPTC7, PRAF2, PRKAG2, PRKD3, PRKG2, PROC, PRORP, PRPF4, PRPS1L1, PRPS2, PRR23D1, PRXL2C, PSMB7, PSMC1, PSMC3, PSMD13, PSMD2, PSME4, PTBP3, PTGER2, PTGR2, PTH, PTPDC1, PTPN1, PTPN14, PTPRK, PTPRS, PTPRT, PTTG2, PTX3, PUF60, PXDNL, PXN, PXT1, PYCR3, PYY, QTRT2, RAB34, RAB3IP, RAB42, RAB43, RABAC1, RABGAP1L, RAD1, RAD23A, RAD51D, RAI14, RALY, RANGRF, RAP1A, RAP1GDS1, RAPGEF5, RASL10A, RASSF8, RAVER2, RBM11, RBM22, RBM27, RBMY1A1, RBPMS2, RCN1, RCN3, REG1B, REL, REM2, RETNLB, REX1BD, REXO4, RFC4, RFLNB, RFX3, RFX6, RGL3, RGS13, RGS17, RGS3, RGS7BP, RHBDL1, RHOC, RHOQ, RHPN1, RIDA, RIMS1, RIMS2, RIMS4, RIOX1, RIT2, RNASEH2A, RNF175, RNF182, RNF25, RNLS, RO60, ROPN1L, ROR2, RP1, RPE, RPL26L1, RPL30, RPL35, RPL38, RPL8, RPN1, RPS28, RPS6KA2, RPS6KA5, RPUSD1, RRP8, RSPH10B, RSPH14, RSRC1, RSU1, RTKN, RTN4, RTN4R, RTTN, RUVBL1, RXRA, S100A5, S100B, S1PR2, S1PR3, SACK1F, SAMD8, SART1, SBSPON, SCARA5, SCCPDH, SCEL, SCG3, SCG5, SCGN, SCN7A, SCO1, SCRN1, SDC2, SDC4, SDCBP, SDHA, SEC14L2, SEC22C, SEMA3C, SEMA5A, SEMG1, SEMG2, SENP2, SERINC3, SERPINA3, SERPINA4, SERPINC1, SERPINE1, SERPINE2, SERPINH1, SERTAD3, SESN3, SET, SETD3, SFXN1, SGCB, SGCE, SH2D2A, SH3BP4, SH3PXD2B, SH3TC1, SHARPIN, SHC1, SHISA6, SHISA9, SHMT2, SI, SIAH3, SIGLEC5, SIK1, SIL1, SIM1, SIN3A, SIVA1, SKA1, SKA2, SKA3, SKIL, SLC10A4, SLC12A4, SLC13A1, SLC15A4, SLC17A1, SLC17A4, SLC17A6, SLC18A1, SLC1A2, SLC1A3, SLC20A1, SLC22A16, SLC22A4, SLC25A32, SLC25A37, SLC25A51, SLC28A2, SLC29A1, SLC2A14, SLC2A3, SLC2A4RG, SLC30A10, SLC33A2, SLC34A3, SLC35C1, SLC39A10, SLC39A12, SLC43A3, SLC45A1, SLC52A2, SLC6A5, SLC9A3, SLC9A5, SLC9B2, SLC9C2, SLF1, SLFN11, SLFN13, SLIRP, SLITRK3, SLX9, SMC1B, SMC2, SMC4, SMG5, SMIM2, SMIM3, SMS, SMURF2, SMYD3, SNAI2, SNAP91, SNAPC1, SNRNP40, SNRPG, SNTG1, SNW1, SNX30, SNX4, SNX8, SOAT1, SOCS3, SORBS2, SORL1, SOX30, SOX5, SOX9, SP140L, SP8, SPACA3, SPATA17, SPATA21, SPATA3, SPATA6L, SPATA9, SPATC1L, SPC25, SPCS3, SPEM2, SPHK1, SPIC, SPIN2A, SPMAP1, SPMIP10, SPMIP2, SPMIP5, SPN, SPOCK1, SPOUT1, SPP1, SPRING1, SPSB1, SPTBN1, SPZ1, SRA1, SRD5A2, SRFBP1, SRGAP1, SRP54, SRPX, SRR, SRRM3, SSB, SSR3, SSTR5, ST3GAL1, ST3GAL3, STAC, STAM2, STARD3NL, STC1, STEAP3, STK3, STX2, STXBP1, SUGCT, SUMF2, SUN3, SUPT16H, SURF4, SURF6, SUSD2, SV2B, SVEP1, SYCP3, SYNPO, SYT1, SYT12, SYT14, SYT17, SYTL2, TAAR1, TACR2, TAF2, TAGLN3, TANC2, TARS1, TAS1R2, TATDN1, TBC1D2, TBC1D22B, TBX1, TBX5, TCEAL3, TCF19, TCOF1, TCP11L1, TEAD1, TEAD2, TECRL, TEDC1, TENM3, TENT5D, TEX2, TEX28, TEX46, TEX9, TFAP2B, TFB2M, TFDP2, TFPI2, TFPT, TGFB1I1, TGFBI, TGFBR1, TGFBR2, TGIF1, THADA, THBS1, THOC6, TIE1, TIGD4, TIMM23, TIMM9, TIMP1, TIMP3, TINAG, TIPIN, TM4SF20, TM9SF1, TMCC1, TMCO2, TMED5, TMED7, TMEM130, TMEM141, TMEM177, TMEM179, TMEM181, TMEM200B, TMEM201, TMEM239, TMEM245, TMEM26, TMEM44, TMEM9, TMEM92, TMSB10, TMX1, TNFAIP6, TNFRSF12A, TNFRSF8, TNPO1, TOMM34, TOMM40L, TOP3A, TOR1B, TOR2A, TOX, TOX2, TP53I13, TPP2, TPST1, TPX2, TRAM1, TRAPPC2, TRAPPC5, TREML4, TRIM27, TRIM32, TRIM46, TRIM49, TRIO, TRIQK, TRMT10C, TRMT61A, TRMT61B, TRO, TROAP, TRPC4, TRPC5, TRPC5OS, TRPC7, TRUB2, TSGA13, TSHZ3, TSKU, TSLIG3A, TSPAN10, TSPAN2, TSPAN5, TSPAN9, TSPEAR, TSPY1, TSR2, TTBK2, TTC27, TTC7B, TTF1, TTLL11, TTLL2, TTPAL, TTYH3, TUBA1B, TUBAL3, TUBB, TUBB4A, TUNAR, TWIST1, TWSG1, TXNDC17, TYR, TYW2, UAP1, UBE2C, UBE2W, UBR2, UBTD2, UBXN7, UCHL5, UGT2B4, UHRF1, UMODL1, UNC13C, USH2A, USP11, USP43, UTP14A, UTS2B, VANGL1, VCL, VCX2, VCY, VEGFC, VEPH1, VEZF1, VIL1, VMO1, VN1R2, VPREB1, VPS53, VRK1, VSTM1, VSTM2A, VTI1B, VWA3B, VWA7, VWDE, WBP2NL, WDR17, WDR24, WDR41, WDR43, WDR46, WDR5, WDR54, WDR83, WFDC13, WNT9A, XAGE1B, XCL1, XPO5, XPR1, XRCC3, XRCC6, YARS2, YEATS2, YIPF4, YIPF5, YWHAH, YY1, ZBBX, ZBTB2, ZBTB8A, ZC2HC1A, ZC2HC1B, ZC3H12C, ZC3H14, ZDHHC2, ZFP1, ZIM3, ZKSCAN3, ZMYND19, ZNF134, ZNF157, ZNF17, ZNF208, ZNF234, ZNF256, ZNF26, ZNF277, ZNF292, ZNF347, ZNF367, ZNF429, ZNF469, ZNF480, ZNF484, ZNF496, ZNF530, ZNF549, ZNF578, ZNF618, ZNF678, ZNF696, ZNF732, ZNF80, ZNF829, ZNF843, ZNF853, ZNF90, ZNF99, ZNHIT2, ZNRD2, ZSCAN23, ZSWIM2
